Gene lists read by software from the paper's tables and supplementary files (Rummagene). Names were converted to human gene symbols, whatever the organism studied; row order is not kept.

Genes (84): FANCF, ARFIP2, PGAP2, TIMM10B, SIGIRR, TSSC4, NCR3LG1, ZNF195, CARS1, WEE1, SLC25A22, PNPLA2, FAR1, TSPAN4, RPS13, POLR2L, ZBED5, HTATIP2, CD151, TALDO1, EIF4G2, SVIP, CHID1, MRPL17, TMEM9B, HBD, EIF3F, RIC8A, PHRF1, LDHA, PSMA1, SIRT3, HRAS, SPTY2D1, GATA1, CD81, CTR9, RNH1, RPLP2, AKIP1, ZNF143, PDE3B, HBG1, COPB1, TPP1, PRMT3, IFITM1, MOB2, HBE1, USP47, TSG101, ZNF215, NUCB2, ILK, HBG2, TEAD1, TRIM5, RPL27A, RASSF7, TMEM41B, CSNK2A3, PKP3, STIM1, SAAL1, BET1L, NAP1L4, NUP98, PSMD13, RHOG, IFITM2, TOLLIP, RRP8, MYC, HBB, RRAS2, DEAF1, GTF2H1, RRM1, C11orf58, MRPL23, TAF10, CTSD, IPO7, ZFPM2
Column: EMS118361-supplement-Table_S1.xlsx-Panel_1_chr_11-gene_id
Caption: (panel 3), or two mouse primary cell types (panel 3) (Extended Data Figure 2a, **Table S1**)  List of primer panel sequences used for TAP-seq. For each target gene, the sequences as well as the genome-wide rank in gene expression (from whole transcriptome 10X Genomics) are shown

Genes (74): LRRCC1, SACK1A, HBD, RPL30, DERL1, PLEKHF2, CCNE2, C8orf76, NUDCD1, NDUFB9, POP1, AZIN1, OTUD6B, MYC, EIF3H, UTP23, UBR5, CPNE3, PHF20L1, ZHX1, MRPL13, ATAD2, ZFPM2, TATDN1, RNF139, LAPTM4B, RAD54B, NTAQ1, DECR1, PABPC1, NBN, YWHAZ, EIF3E, CYRIB, ZNF706, RAD21, DCAF13, RBIS, CPQ, ENY2, E2F5, EBAG9, HBG2, POLR2K, NSMCE2, PTDSS1, HBE1, ASAP1, ANKRD46, STK3, EFR3A, RIPK2, TYW2, NDUFAF6, INTS8, HBB, ATP6V1C1, MED30, ANGPT1, RNF19A, FAM91A1, RMDN1, HBG1, MTDH, COX6C, GATA1, DSCC1, SLC25A32, TAF2, MTBP, UQCRB, OXR1, EMC2, SQLE
Column: EMS118361-supplement-Table_S1.xlsx-Panel_2_chr_8-gene_id; EMS118361-supplement-Table_S1.xlsx-Panel_2_redesign_1-gene_id; EMS118361-supplement-Table_S1.xlsx-Panel_2_redesign_2-gene_id

Genes (48): LDB2, OTX2, SLC16A8, DPPA5, PDE3A, SERPINF2, GLTP, ZDHHC18, NANOG, ESRRB, EBF3, OAS3, ELAVL2, BCL11A, TP53, ROBO3, ESR2, COL5A2, UTF1, SPP1, LEFTY2, LEFTY1, KLF4, ZDHHC22, SLC30A6, SMG5, CDYL, LYPD4, TPO, POU5F1, KCNE5, DNASE1L2, DBH, PGM2L1, CSF3, GHRH, ZFP42, NPFF, IKZF4, FBXO15, UPP1, CDX2, HMGCLL1, RNF122, THRB, OSCAR, SOX2, KCNJ2
Column: EMS118361-supplement-Table_S1.xlsx-K562_add-on_panel-gene_id

Genes (973): IKZF1, COASY, ADO, EBNA1BP2, GNPDA1, PGAM1, TCTA, PDGFA, UBQLN2, CSNK1E, FAS, ZBTB35, SCAND1, STAT1, HOMER2, LRRC41, EPRS1, ITFG1, PPOX, CPNE3, CD320, ISOC1, NUDCD3, THAP11, TOMM34, CTTN, DDX42, CCDC92, EIF4G1, TIMM17B, SATB1, TNFRSF21, VDAC1, DNMT3A, STXBP1, TSKU, RRS1, GATA3, PRR7, COPS7A, HDAC6, LPGAT1, CRTAP, ZMIZ1, ATMIN, MAST2, TMCO1, TNIP1, SMARCD2, PCMT1, GMNN, WIPF2, ABCF3, FAIM, CLTB, CAB39, COG4, CISD1, TRIM2, POLE2, PSME1, PDS5A, FOSL1, GATA2, TOR1A, TERF2IP, EAPP, BRCA1, SACM1L, ATP2C1, PMAIP1, MYCBP, KAT6A, ZDHHC6, DNTTIP2, CAT, ADAM10, CDH3, CHIC2, SLC35A3, MOK, SNX13, STXBP2, ACAA1, CDCA4, SMC1A, LIG1, SOX2, UBE2C, CARMIL1, IQGAP1, CCNB1, CAST, MAP3K4, FOS, MYCBP2, FASTKD5, HMG20B, RFNG, FEZ2, FOXO3, CDC25A, TGFBR2, LBR, ZNF586, MAPKAPK2, CNPY3, AKT1, VGLL4, PIK3CA, FOXJ3, TARBP1, GTF2E2, PSMD10, IARS2, CBR3, NMT1, CGRRF1, ALDOC, ICMT, DMTF1, ASAH1, UBE2L6, PIGB, PYGL, LYRM1, PIK3C3, NOSIP, CCNA2, GNA15, GPC1, EFCAB14, SLC75A1, PLSCR1, JADE2, SPEN, UBE2A, PXN, VAPB, FZD1, SPAG4, DUSP11, RHOA, MTERF3, SPDEF, ST3GAL5, RBKS, KCNK1, CCNB2, PSMD9, DNAJC15, AURKB, CEBPA, PHKB, RGS2, IL4R, NRIP1, IKBKB, PRKACA, WASHC4, LAP3, TOMM70, KLHL9, ADGRE5, SLC27A3, TICAM1, POLR1C, CHERP, EZH2, TIMM22, HADH, MAPK1IP1L, STAT5B, PLA2G15, NFKBIE, DNAJA3, FPGS, NUSAP1, HMGA2, GET1, NFE2L2, SUZ12, SKIC8, BCL7B, STK10, TIMP2, CALU, NRAS, SLC25A46, ST7, RAP1GAP, WDTC1, NPEPL1, JUN, CHMP4A, VAT1, CDKN2A, SOCS2, PIN1, RAB4A, PRPF4, SERPINE1, TRAP1, CERK, PRAF2, AKAP8L, HOXA10, SLC5A6, PPP2R3C, MINDY1, SCYL3, CAMSAP2, KDELR2, COPB2, MACF1, CTNNAL1, HES1, DDR1, HIF1A, HLA-DMA, GPATCH8, ABCC5, MMP1, STMN1, SKIC2, EDN1, IFRD2, CNOT4, CLTC, PSIP1, ERO1A, TBC1D9B, DHDDS, EIF5, EDEM1, TLK2, CCNH, DDX10, FHL2, RFC5, DNAJB2, SNX6, PTGS2, MRPL19, TCERG1, BHLHE40, PCNA, LOXL1, MBNL1, MTHFD2, LYPLA1, RAB21, MNAT1, TCTN1, INPP1, AARS1, SMARCC1, NSDHL, TRIB3, LSM5, CYCS, E2F2, HACD3, PTPRC, MPZL1, GRWD1, TSC22D3, PGRMC1, GARRE1, SPR, TENT4A, SUV39H1, XPO7, LGALS8, RPA1, CHN1, C2CD5, SFN, G3BP1, RPP38, DLD, FGFR4, AURKA, STAP2, UGDH, ERBB3, CCNE2, CLSTN1, MBOAT7, TBX2, CASC3, PRUNE1, POLR2I, RALGDS, SQSTM1, POP4, CAPN1, RPL39L, USP22, NFATC4, BIRC2, CSNK2A2, FKBP4, MTFR1, PEX11A, ORC1, SENP6, WDR7, NNT, PRKCH, HEATR1, IDE, OXCT1, ARPP19, KDM5B, PSMB10, MEST, STK25, IL13RA1, ETV1, COG2, FCHO1, PDIA5, WASF3, RAE1, SNCA, ETS1, SHC1, USP7, MCM3, PLEKHJ1, PIK3R3, PLCB3, TMED10, BCL2, BNIP3, NUP85, HK1, MIF, RUVBL1, PLEKHM1, BNIP3L, APBB2, DNM1L, CCDC85B, DHRS7, MAPKAPK5, TP53BP1, ACD, DAG1, TGFB3, SLC35A1, MCUR1, TRIB1, SYNGR3, EXOSC4, KAT6B, CXCR4, SCP2, RFC2, RRP1B, CENPE, DECR1, SUPV3L1, TUBB6, GLRX, ATF6, FBXO21, SLC25A14, BLCAP, TP53, STAT3, SCARB1, FKBP14, ATP1B1, SCRN1, TCEAL4, GRB10, CASP3, HTRA1, EVL, POLG2, NFATC3, EGF, DNM1, BUB1B, TLR4, BACE2, FBXO11, MAPK9, FRS2, PIP4K2B, CCND1, XPNPEP1, ACBD3, TCFL5, PRKCD, RNH1, NFKBIA, OXA1L, NUP133, RASA1, RPIA, ALAS1, SGCB, TXNRD1, CCNA1, NUP88, CCND3, FDFT1, EPB41L2, TFDP1, PRR15L, GAA, PRKCQ, STAMBP, PPARD, KDM3A, RPS6KA1, BAX, CIAPIN1, TMEM109, UBE2J1, LSM6, SKP1, COG7, CDK2, SDHB, REEP5, MSH6, EPHA3, CCL2, FBXO7, NUP93, NR1H2, CDC20, RPA2, RBM34, DRAP1, UFM1, CIAO3, PLA2G4A, MAPKAPK3, EED, CSRP1, CXCL2, HPRT1, PTK2, IGF2BP2, SRC, HTATSF1, H2BC12, HSPA1A, CDK1, PSMD4, CORO1A, CEBPD, TCEA2, BECN1, BTK, ZMYM2, NFKBIB, NET1, TIMELESS, ZNF589, NPC1, ST6GALNAC2, BDH1, STX1A, MRPS16, SLC1A4, FYN, TMEM50A, CRK, SLC25A4, RHEB, CTSL, EGFR, CPSF4, RNF167, C5, TMEM97, EBP, NENF, HS2ST1, KCTD5, MYO10, CCDC86, DDB2, KIFBP, DDIT4, PACSIN3, CREG1, ABHD6, RRP12, KLHDC2, ASCC3, CNDP2, PDLIM1, ILK, SLC2A6, LYN, POLR2K, FAH, ITGAE, CASK, KIF2C, CDK4, SLC35F2, PHGDH, GADD45A, RNPS1, CDKN1B, BAG3, C2CD2L, ACLY, HOOK2, RAC2, ELAC2, TPM1, EPN2, TWF2, SYK, GNB5, UTP14A, ARL4C, CASP2, LRP10, SPTLC2, MLLT11, HLA-DRA, MRPS2, ATF5, ANKRD10, DCTD, PIK3C2B, RRAGA, TPD52L2, NR2F6, PSRC1, SPTAN1, TEX10, CEBPZ, NR3C1, PAK6, TBXA2R, TATDN2, KIF14, DSG2, SNX11, MCOLN1, MAP4K4, LPAR2, ARHGAP1, CBR1, CETN3, TIMM9, SPP1, JPT2, ARHGEF12, CHP1, IGFBP3, NCK2, PECR, PSMF1, IFNAR1, RAD51C, SH3BP5, LGMN, IER3, EPHB2, EGR1, CREB1, ITGB5, RAB11FIP2, ATP6V0B, GRB7, MMP2, BPHL, PUF60, BAD, DAXX, DUSP4, CLPX, HSPA8, TXLNA, TM9SF3, HYOU1, COQ8A, MVP, ICAM1, GFUS, PLOD3, ADH5, MAP7, SORBS3, CANT1, USP1, PDHX, TERT, SLC37A4, PAK4, NPDC1, EIF4EBP1, STIMATE, P4HA2, FAT1, WASHC5, PSMB8, GHR, TBPL1, ADRB2, GAPDH, FUT1, KLHL21, FGFR2, GADD45B, SYNE2, CHEK2, PPP2R5E, ENOPH1, GSTM2, NIT1, GFOD1, KIAA0753, CDK5R1, HSPB1, DNMT1, HMGCR, PPIC, MYL9, UBE3C, CCNF, RSU1, RAI14, ZFP36, SESN1, C2CD2, HDGFL3, PCK2, MAT2A, RFX5, ARFIP2, MPC2, PMM2, TLCD3A, GLOD4, CTNND1, NCOA3, USP14, TSPAN6, PAFAH1B1, ENOSF1, CD44, USP6NL, PNP, BLVRA, CTSD, ELP1, NUDT9, ECH1, ARID4B, VAV3, BIRC5, APOE, TRAPPC6A, GNAI2, RPS6, MAPK13, CD58, BZW2, PTK2B, MKNK1, POLD4, CDK19, BAMBI, HERPUD1, GSTZ1, MSRA, NGRN, RAD9A, ID2, RALB, GNAI1, TP53BP2, ICAM3, PHKG2, CBLB, TBC1D31, NOL3, ABCF1, MRPL12, PROS1, SSBP2, ELOVL6, KIT, ARID5B, GABPB1, GTPBP8, ADGRG1, IGF1R, PLK1, SLC11A2, SMAD3, BLMH, INTS3, CYB561, MEF2C, MTA1, PAFAH1B3, XBP1, SPAG7, ZW10, PRKAG2, DCUN1D4, FZD7, NOLC1, GOLT1B, NPRL2, ADI1, PTPN12, SYPL1, BLTP2, MTF2, PCBD1, HAT1, KDM5A, UBE3B, PPARG, NIPSNAP1, PSMD2, LIPA, PFKL, ANXA7, DCK, PPP2R5A, GNAS, NCK1, DUSP6, ABL1, PARP1, SNAP25, ABCB6, RALA, GPER1, DFFB, SCCPDH, PSME2, RAB31, SOX4, LAGE3, HMGCS1, IGF2R, PYCR1, SLC35B1, ATP6V1D, TRAM2, ZNF395, PAK1, PAICS, PCCB, MELK, CDK6, UBR7, CSNK1A1, RNMT, PNKP, HDAC2, PPP1R13B, DERA, TXNL4B, INPP4B, RBM15B, APP, MLEC, CALM3, CDKN1A, YTHDF1, RTN2, CSK, KIF20A, PCM1, AGL, FOXO4, SLC25A13, TSPAN3, CASP10, HOXA5, RAB27A, ECD, PXMP2, CHMP6, CHEK1, DUSP14, ZNF451, ANO10, YKT6, SNX7, NT5DC2, SQOR, ARNT2, COL1A1, S100A4, PGM1, NOTCH1, CASP7, EML3, HSD17B10, PAX8, PIK3R4, TLE1, LSR, GDPD5, PRCP, ADAT1, AXIN1, SMNDC1, DENND2D, LAMA3, CIRBP, TIPARP, SIRT3, AKR7A2, PAF1, CRELD2, TFAP2A, DYNLT3, ACOT9, FIS1, PARP2, ETFB, HERC6, INSIG1, S100A13, DFFA, EXT1, ABHD4, CCP110, MYC, HSPD1, TJP1, SPRED2, RRP8, RB1, GRN, CRKL, TES, GNA11, PTPRK, RELB, ME2, NFKB2, PRSS23, PIH1D1, MYBL2, MBNL2, CDK7, GFPT1, TOPBP1, CHAC1, RBM6, SMC4, BMP4, GLI2, BID, PLP2, ZNF274, H2BC21, DNAJB6, VPS72, PSMG1, TSEN2, COL4A1, TM9SF2, KIF5C, SHB, NVL, ZNF318, DHX29, ALDH7A1, TSPAN4, DUSP22, NCAPD2, IPO13, TXNDC9, MICALL1, TBP, SMC3, ACAT2, RPS5, PKIG, MBTPS1, CRYZ, JMJD6, POLB, CDC45, HEBP1, CFLAR, FSD1, SMARCA4, ITGB1BP1, CEP57, ARHGEF2, PTPN1, CDC42, NUP62, AKAP8, PWP1, TIAM1, APPBP2, PLS1, B4GAT1, IKBKE, PRKX, NFIL3, DMAC2L, FBXL12, H2AZ2, PPIE, OXSR1, ATG3, MYLK, MUC1, ALDOA, MAMLD1, CD40, KEAP1, HMOX1, CYTH1, RPN1, ATF1, DUSP3, GTF2A2, METRN, ATP11B, TESK1, MALT1, GALE, CDC25B, KHDC4, CLIC4, PHKA1, IGHMBP2, PTPRF, FAM20B, HSPA4, TRAK2, TOP2A, AMDHD2, VPS28, TRAPPC3, MAP2K5, PAN2, P4HTM, DYRK3, DNAJB1, WFS1, NOS3, KTN1, STX4, DPH2, MAN2B1, HSD17B11, RPA3, PLSCR3, ERBB2, NUCB2, IL1B, PTPN6, RXYLT1, TRIM13, ELAVL1, STUB1
Column: EMS118361-supplement-Table_S1.xlsx-L1000_panel-gene_id

Genes (41): DEAF1, EIF3H, PGAP2, RNH1, SACK1A, DERL1, IFITM2, TAF10, SVIP, CTR9, ANKRD46, CTSD, AKIP1, HBE1, NSMCE2, IFITM1, LDHA, LAPTM4B, SIGIRR, E2F5, CCNE2, NDUFB9, ANGPT1, RHOG, PTDSS1, DECR1, TPP1, CHID1, TEAD1, TRIM5, ZNF706, HTATIP2, RMDN1, ZFPM2, NUP98, PSMA1, NAP1L4, HBD, ILK, NCR3LG1, ZHX1
Column: EMS118361-supplement-Table_S3.xlsx-tableS3-Gene
Caption: profiled within the respective genomic region, and 4.4% of the tested enhancers (Figure 3d, **Table S3**)  Significant enhancer-target pairs identified in this study. See methods, section on ‘Enhancer screen analysis’ for description of the statistical test used to compute p values. A total of n=231,667 cells were included into the tests

Paper: PMC7610614
